Paper: PMC11700156
Source: Rummagene, which extracts columns of genes from supplementary tables. Genes are given as human symbols even where the study used another organism, and not in the table's order.

Column: 41598_2025_Article_85392.nxml-Table_6-Function
Genes (10): ATP5PF, F10, F11, F12, F2, F3, F5, F7, F8, F9
